Gene lists read by software from the paper's tables and supplementary files (Rummagene). Names were converted to human gene symbols, whatever the organism studied; row order is not kept.

Genes (5): CCR7, IL7R, KLRB1, PTPRC, SELL
Column: 12672_2023_Article_852.nxml--Unnamed_0
Caption: SELL was associated with different cytogenetic risks (r = 0.104, P < 0.05) (Table **2**)  The relationship between the expression patterns of different genes and the cytological genetic risk and different CEBPA mutation states in AML patientsCor (Spearman)SELLCCR7IL7RKLRB1PTPRC

Paper: PMC10761643
